Paper: PMC10354959
Gene lists read by software from the paper's tables and supplementary files (Rummagene). Names were converted to human gene symbols, whatever the organism studied; row order is not kept.

Column: v1.xml-Table_1-Unnamed_0
Genes (22): IDH2 SF3B1 ZRSR2 KRAS NRAS EZH2 IDH1 CEBPA PTPN11 STAG2 CBL TP53 NPM1 ASXL1 RIT1 BCOR BCORL1 DNMT3A SRSF2 RUNX1 TET2 ETV6
